Paper: PMC5642503
Source: Rummagene, which extracts columns of genes from supplementary tables. Genes are given as human symbols even where the study used another organism, and not in the table's order.

Column: oncotarget-08-69610-s005.xlsx-Table_S4A_M7_panel_designed-Unnamed_3; oncotarget-08-69610-s005.xlsx-Table_S4C_M7_Fisher-Unnamed_4
Caption: data, we designed a customized Agilent SureSelect panel targeting 68 nonsilent sites from M7 (**Supplementary Table 4A**)
Genes (65): ACAD10 ADRA1A AFF3 ATP2B2 ATP6V0D2 BCL11A BCLAF1 CA9 CAMKMT CAND1 CELSR1 CFAP47 CHIT1 CMYA5 CNTN5 CPXM1 CRB2 CSMD3 DAGLA DDN DEPDC1 DHTKD1 DNAJC6 EIF2AK3 EML5 GFPT2 GPAA1 GPATCH2 HEPN1 HK3 HSPA4 IFRD2 IL18R1 IPO8 KLHL1 KLHL31 LRCH4 MBNL1 MMP3 MRGPRD MROH7 MSR1 MYRIP NDST2 NLRP10 OR10Z1 OR2W3 PAQR8 POLQ PPRC1 PRKAA2 PSMB11 PTPN14 PXDN RSPO4 SIGLEC8 SLC26A9 SYT3 TMCO2 TP53 TTLL10 UNC80 WTIP ZNF624 ZNF891

Column: oncotarget-08-69610-s005.xlsx-Table_S4B_M9_panel_designed-Unnamed_3; oncotarget-08-69610-s005.xlsx-Table_S4D_M9_Fisher-Unnamed_4
Caption: data, we designed a customized Agilent SureSelect panel targeting 68 nonsilent sites from M7 (**Supplementary Table 4A**)
Genes (122): AARS2 ABCA10 ABCB6 ADCY6 ADGRG3 ADGRG6 ADGRL4 ADIPOQ ALAS1 ALMS1 AMBRA1 AMER2 ANK2 ANK3 ANKRD31 APBA3 APOB ASCC3 ATF7IP ATP2A1 ATP2A3 BACH2 C12orf43 C3orf52 CACNG3 CAPN15 CCHCR1 CCNJL CCT5 CDH18 CEP128 CHERP CIT COG8 COL27A1 CPSF7 CPVL CUX1 DLC1 DNAJA4 DYSF EBF3 EEF1A1 FAM120B FANCF FBXW7 FMR1 FRMPD3 FYRD1 GAD1 GPR3 GRHPR HDAC9 HDGFL2 HELQ HELZ2 HIVEP2 HSF2 IGSF22 IL6R IPO11 KCNQ4 KRTAP4-3 MARF1 MDM4 MICALL2 MYO9B N4BP2 NME7 NOTCH1 NRXN1 OR10T2 OR2AE1 OSBP OXGR1 PCARE PCDH15 PCSK5 PRX PTGDR PTPRG RASA3 RB1 RDX RFX7 S100PBP SATB1 SCAPER SCN2A SFPQ SH3PXD2B SLC12A2 SLC28A2 SLC71A1 SNF8 SORCS1 SPARCL1 SRCAP SSX2IP STAMBPL1 STPG3 TAB1 TBX1 TBX21 TMC5 TMEM255B TMPRSS15 TNRC6A TP53 TRAPPC9 UNC80 USH2A USP28 USP54 VSX1 WDR35 ZNF304 ZNF787 ZNF804A ZNF831 ZNF879 ZUP1

Column: oncotarget-08-69610-s004.xlsx-Tables_S3A_M7_exonic-Unnamed_1
Caption: Indels. Of these, 68 were nonsilent substitutions, including 64 nonsynonymous and 4 stop-gain variants (**Supplementary Table 3A, 3E**)
Genes (101): ACAD10 ADRA1A AFF3 ATP2B2 ATP6V0D2 BCL11A BCLAF1 C6orf132 CA9 CAMKK2 CAMKMT CAND1 CANX CASP5 CCDC57 CDC42BPB CELSR1 CFAP47 CHIT1 CHPF CMYA5 CNTN5 CPXM1 CRB2 CSMD3 DAGLA DDN DEPDC1 DHTKD1 DNAJC6 DRAP1 EDIL3 EIF2AK3 EML5 GFPT2 GPAA1 GPATCH2 GRIA3 HCN1 HEPN1 HK3 HSF1 HSPA4 IFRD2 IL18R1 IPO4 IPO8 JAML KLF5 KLHL1 KLHL31 LRCH4 LY9 MBNL1 MCF2L MMP3 MRGPRD MROH7 MSR1 MUC3A MYRIP NDST2 NLRP10 NT5E NUAK2 OR10Z1 OR2W3 PANX2 PAQR8 PKHD1 PLGRKT POLQ PPRC1 PRKAA2 PSMB11 PTPN14 PXDN RP9 RSPO4 SH3RF2 SIGLEC8 SLC26A9 SLC60A2 SYT3 TAF4 TARS3 TEDC2 THBS4 TMCO2 TP53 TRIM29 TTLL10 UNC80 USP40 VWA3A WFIKKN1 WTIP ZCCHC8 ZNF624 ZNF891 ZSCAN18

Column: oncotarget-08-69610-s004.xlsx-Tables_S3B_M9_exonic-Unnamed_1
Caption: Indels. Of these, 68 were nonsilent substitutions, including 64 nonsynonymous and 4 stop-gain variants (**Supplementary Table 3A, 3E**)
Genes (188): AARS2 ABCA10 ABCB6 ADCY2 ADCY6 ADGRG3 ADGRG6 ADGRL4 ADGRV1 ADIPOQ AGPAT4 ALAS1 ALMS1 ALOX15 AMBRA1 AMER2 ANK2 ANK3 ANKRD30A ANKRD31 AP1M1 APBA3 APOB ASCC3 ASPHD1 ATF7IP ATP2A1 ATP2A3 BACH2 BPTF C12orf43 C2orf81 C3orf52 CACNG3 CADM4 CAPN15 CCHCR1 CCNJL CCT5 CDC27 CDH18 CEP128 CEP170B CETP CHERP CHPT1 CHRNB1 CIT COG8 COL27A1 CPSF3 CPSF7 CPVL CRHR2 CTSH CUX1 DDX39A DHRS2 DLC1 DNAJA4 DTNA DYSF EBF3 EEF1A1 EMILIN2 FAM120B FAM124B FANCF FBXW7 FCGBP FILIP1 FMR1 FRMPD3 FYRD1 GAD1 GLI2 GP6 GPR3 GRHPR H3C3 HCST HDAC9 HDGFL2 HELQ HELZ2 HGS HIVEP2 HSF2 IGSF22 IGSF9 IL31RA IL6R IPO11 IRF5 ITSN1 KCNQ4 KRTAP4-3 LTBP2 LYZL1 MAEL MARF1 MDM4 MICALL2 MORN1 MUC22 MYO9B N4BP2 NCOR2 NEBL NME7 NOTCH1 NRXN1 OR10T2 OR2AE1 OSBP OXGR1 PCARE PCDH15 PCSK5 PLSCR5 POMP PPP1R10 PRX PTGDR PTPRG RANBP3 RASA3 RASGRF2 RB1 RBBP8 RDX RFX7 RHBDD1 ROS1 S100PBP SAFB2 SAMD9L SATB1 SCAPER SCN2A SFPQ SH3GL3 SH3PXD2B SIRAL1 SLC12A2 SLC26A1 SLC28A2 SLC71A1 SNF8 SOAT1 SORCS1 SOX21 SPAG1 SPARCL1 SPATA3 SPZ1 SRCAP SSX2IP STAB1 STAMBPL1 STPG3 TAB1 TBX1 TBX21 TMC3 TMC5 TMEM255B TMPRSS15 TNRC6A TP53 TRAPPC9 TRPS1 TSHZ1 UNC80 USH2A USP24 USP28 USP54 VSX1 WDR35 ZC3HAV1 ZNF304 ZNF787 ZNF804A ZNF831 ZNF837 ZNF879 ZUP1

Column: oncotarget-08-69610-s004.xlsx-Tables_S3D_M9_driver-Unnamed_1
Caption: Indels. Of these, 68 were nonsilent substitutions, including 64 nonsynonymous and 4 stop-gain variants (**Supplementary Table 3A, 3E**)
Genes (24): ABCA10 ALMS1 AMBRA1 ANK3 APOB ASCC3 CACNG3 CDC27 CEP128 CPVL CUX1 FANCF FBXW7 NOTCH1 NRXN1 OR10T2 PCDH15 RB1 SFPQ SOX21 TP53 TRAPPC9 USH2A USP28
